Source: Rummagene, which extracts columns of genes from supplementary tables. Genes are given as human symbols even where the study used another organism, and not in the table's order.

Genes (5): C3, C5, C6, C2, C7
Column: CIN2022-6416989.nxml--Dimension
Caption: each representative provide a judgment with linguistic variables for the direct influence of criteria (**Table 6**)  Initial direct influence degree of criteria given by representativesC1DM2DM3C2C3FeasibilityC4C5C6C7

Genes (7): C2, CNBP, C5, C4A, C3, C6, C7
Column: CIN2022-6416989.nxml--Effectiveness

Paper: PMC8979713
